Paper: PMC11704764
Gene lists read by software from the paper's tables and supplementary files (Rummagene). Names were converted to human gene symbols, whatever the organism studied; row order is not kept.

Column: 2186-3326-86-0665-s001.pdf-1-MLH1
Genes (39): NF2, ZHX2, STAT3, RUNX1, VHL, WWOX, RET, TP73, REL, NRAS, XRCC1, NF1, SMAD4, SH3PXD2A, SERPINB5, ROS1, PML, MYC, NFKB1, TSC1, WT1, TGFB1, RARA, MYCN, STK11, S100A4, RASSF1, PIK3C2A, NFKBIA, TNF, RB1, RAF1, MOS, MYB, SRC, PRKCA, PIK3CA, TP53, RUNX3
